Gene lists read by software from the paper's tables and supplementary files (Rummagene). Names were converted to human gene symbols, whatever the organism studied; row order is not kept.

Genes (6): HMOX1, SLC7A11, GAPDH, CHAC1, PTGES2, GCLM
Column: BTM2-7-e10265.nxml--Target
Caption: based on the manufacturer protocol for TRIzol (Invitrogen). Slices were rinsed in H2O and **1**  Ferret primersGAPDHTNFαIL‐6IL‐1βIL‐8IL‐10PTGES2GCLMHMOX1CHAC1SLC7A11

Paper: PMC9115703
